Source: Rummagene, which extracts columns of genes from supplementary tables. Genes are given as human symbols even where the study used another organism, and not in the table's order.

Genes (10): FN1, FOS, GUSB, IL6, LAMB1, PLXNC1, POSTN, SEMA7A, SRF, TGFB1
Column: pone.0170207.s006.docx-0-GENE
Caption: real-time PCR (RT-PCR) using SYBR Green Master Mix (SABiosciences, Frederick, MD), and specific primers (**S1 Table**)  Primer sequences used for real-time PCR.(DOCX)  Click here for additional data file

Paper: PMC5240965
